Gene lists read by software from the paper's tables and supplementary files (Rummagene). Names were converted to human gene symbols, whatever the organism studied; row order is not kept.

Genes (551): AARD, ABCD4, ABCF3, ACOX3, ACRBP, ACTL7A, ACTRT3, ADPRS, ADRB1, ADSL, AFP, AGFG1, AHCY, AKAP13, ALDH1L2, ALDH8A1, ALOX15B, ALOX5AP, ALOXE3, ALPP, AMFR, ANKRD45, ANP32A, AP4E1, APEH, ARGFX, ARHGEF1, ARHGEF11, ARID3B, ARID3C, ASB18, ASB4, ASPSCR1, ATAD3A, ATF6, ATP5MGL, ATP6V1C1, ATXN7L2, AXIN2, B3GAT1, BASP1, BCAP29, BCAR1, BICD1, BLK, BMAL2, BMPR1A, BORA, BTNL9, BZW1, C10orf53, C14orf93, C1orf87, C3orf38, C5orf46, C5orf52, CA8, CABLES2, CABP1, CACNB3, CAPN2, CASP6, CCDC3, CCDC7, CCNG2, CCNT2, CCR2, CCSER2, CD200R1, CD2BP2, CDC40, CDCA4, CDH12, CDHR2, CDK5R2, CDK7, CDKN1C, CDV3, CELA3B, CELSR3, CEP250, CFLAR, CHID1, CINP, CLDN23, CLEC3A, CLVS1, CNR2, CNRIP1, COMMD7, CORT, COX8A, CPAMD8, CPD, CPEB1, CR1, CREG1, CREM, CROT, CRYAA, CSGALNACT2, CSN3, CXCR5, CYP1A2, CYP1B1, CYP2D6, CYP8B1, DBNDD2, DCAF6, DCAKD, DCTN6, DDAH1, DDX23, DDX5, DDX52, DDX60, DEF6, DEFA6, DEGS1, DEPDC1B, DGCR6, DGLUCY, DHH, DHODH, DHX57, DHX8, DIAPH1, DIRAS2, DNAH9, DNAJC22, DNAJC6, DPPA2, DRAXIN, DUOXA2, DUSP11, DUSP2, EBF3, EDN1, EFTUD2, EID2, EIF3H, EIF4B, ELF2, ELOVL3, EMB, EMILIN3, EN1, EREG, ESF1, ETF1, EXOC3, EXOC5, EXOSC8, EZH2, FABP4, FAM162A, FAR2, FEM1B, FEZ2, FGF9, FGR, FILIP1L, FN1, FOXG1, FRMD3, FURIN, FZD9, GABPA, GFI1, GFPT2, GH1, GHR, GIP, GIPC1, GLMN, GMPPA, GMPS, GNPDA2, GNPNAT1, GOLGA6B, GOLGA8O, GOLGB1, GPN3, GPR139, GPR141, GPR150, GPR158, GPR15LG, GRB10, GRB2, GRK7, GRPEL2, GYS2, H2AC25, H3C6, HADHA, HAL, HAND1, HLA-DQB1, HLA-DRB5, HORMAD1, HOXA4, HOXD1, HSD17B4, HSF2, HSF2BP, HSP90B1, IAPP, ICA1L, ID1, IDH3A, IFT54, IFT56, IGFL2, IGSF10, IKZF3, IL11RA, IL36RN, IMPACT, INHBB, INPP5F, INS, IPO8, IQSEC3, IRAG1, ISL2, ITGAM, ITGB4, ITGBL1, ITPR2, IYD, JAM3, KAT6A, KAT8, KBTBD12, KBTBD3, KCNAB3, KCTD1, KERA, KIF17, KIF3B, KLB, KRT28, KRTAP4-2, LAMB1, LARP1B, LBH, LENG8, LEO1, LEPROT, LGALS2, LIG4, LMO4, LRP10, LRRN1, LSM1, LTA4H, LTF, LYZ, LZTFL1, MAFG, MAGOHB, MAP2K1, MAP2K2, MAP3K2, MARCHF5, MARVELD3, MCL1, MEOX2, MGAT2, MIX23, MLYCD, MMAA, MMAB, MOK, MPC2, MRGPRX4, MRPL45, MS4A1, MTF2, MTFR2, MUC17, MXRA8, MYH6, NAAA, NACA2, NACC1, NAGK, NAGPA, NANOG, NARS1, NAT16, NCALD, NCOA6, NCR2, NDRG4, NDUFAF5, NEK2, NFKBIB, NKD2, NKTR, NKX2-5, NLGN1, NOG, NOS1AP, NOSTRIN, NPTXR, NR1H2, NR1H3, NUDT4, NUDT5, OBSCN, OCEL1, ODF2L, OGFR, OLA1, OLFM4, OR1A1, OR2D3, OR2L13, OR2T5, OR3A3, OR52E8, OR5C1, OR5T2, OR7D2, OSTC, OTOR, OTUD4, OTULINL, P2RY12, PANK3, PAPOLG, PARP8, PAX1, PBXIP1, PCARE, PCDH18, PCDH9, PCDHA6, PCYOX1, PDZD8, PDZRN3, PEAK1, PELI2, PER1, PFDN6, PFKFB2, PGAP4, PGBD1, PHC2, PIEZO1, PIGR, PKIG, PLCG2, PLXNB2, POFUT1, POGK, POLR1D, POLR1E, POLR3F, POP1, PPID, PPP3CA, PPTC7, PRDM11, PRDM9, PREX1, PRH2, PRMT8, PRPF38A, PRR23E, PRSS16, PRTN3, PSMB10, PTGIR, PTGIS, PTH, PTMS, PTP4A2, PTPN1, PTPN5, PXDNL, RAB3IL1, RABEP1, RABL2A, RAD18, RAF1, RAP1B, RAPGEF3, RASSF8, RBCK1, RBP1, RCBTB2, RCN2, RDM1, RERGL, REV3L, RFWD3, RFX4, RGMA, RIN2, RNF103, RNMT, ROBO3, RP1, RP1L1, RPAP1, RPE, RPL13A, RPSA, RTCA, RTN4RL1, RTN4RL2, RXFP3, S100A7A, SAR1B, SARNP, SCLY, SCN10A, SCN5A, SCRG1, SCUBE2, SDHC, SDHD, SEMA5B, SENP8, SERPINH1, SH3BP5L, SIAE, SIAH2, SLC10A5, SLC12A6, SLC16A12, SLC1A2, SLC1A3, SLC22A8, SLC24A2, SLC26A9, SLC27A3, SLC28A1, SLC2A13, SLC30A10, SLC35B4, SLC35D3, SLC35G3, SLC39A4, SLC39A9, SLC5A8, SLC61A1, SLC6A12, SLC6A4, SLC6A6, SLC7A6, SLC9B1, SLCO4C1, SMOX, SNRPF, SNRPG, SOHLH2, SOS2, SPACA7, SPATA13, SPATA31H1, SPEN, SPG21, SPINT1, SPSB4, SRMS, ST3GAL6, ST8SIA4, STARD6, STAT5A, SYNJ1, SZRD1, TAF13, TAF6, TARBP1, TAS2R19, TAS2R9, TATDN1, TCF12, TCF3, TCF7L2, TESK1, TEX29, TGM3, TGOLN2, TIPARP, TLE4, TLN2, TMEM65, TMOD3, TNFSF18, TNFSF9, TP53I3, TRIM24, TRIM37, TRIM49C, TRPV1, TSC22D4, TSPAN31, TSPAN8, TSPO, TTBK1, TUT7, TWIST1, U2SURP, UBALD2, UBN1, UBTD2, UGT2B4, UPK1A, UROC1, USF2, VAC14, VAPA, VDAC1, VGLL2, VPS26A, WASF3, WDR46, WDR93, WFDC12, WFDC9, WRAP53, XCL2, XKR4, XRCC2, XYLT1, YIPF5, YWHAQ, YWHAZ, ZBBX, ZBTB2, ZBTB3, ZBTB4, ZFP3, ZIC1, ZMYND15, ZNF133, ZNF141, ZNF195, ZNF266, ZNF322, ZNF408, ZNF705A, ZNF730, ZNF775, ZNF799, ZNG1A
Column: 41467_2021_26788_MOESM11_ESM.xlsx-A_CRISPR-KO-Unnamed_1
Caption: targeting top KRAS CDE+ and CDE− genes (details in Supplementary Note 10, Supplementary Data **7**)  Supplementary Data 7

Genes (550): AARD, ABCD4, ABCF3, ACOX3, ACRBP, ACTL7A, ACTRT3, ADPRS, ADRB1, ADSL, AFP, AGFG1, AHCY, AKAP13, ALDH1L2, ALDH8A1, ALOX15B, ALOX5AP, ALOXE3, ALPP, AMFR, ANKRD45, ANP32A, AP4E1, APEH, ARGFX, ARHGEF1, ARHGEF11, ARID3B, ARID3C, ASB18, ASB4, ASPSCR1, ATAD3A, ATF6, ATP5MGL, ATP6V1C1, ATXN7L2, AXIN2, B3GAT1, BASP1, BCAP29, BCAR1, BICD1, BLK, BMAL2, BMPR1A, BORA, BTNL9, BZW1, C10orf53, C14orf93, C1orf87, C3orf38, C5orf46, C5orf52, CA8, CABLES2, CABP1, CACNB3, CAPN2, CASP6, CCDC3, CCDC7, CCNG2, CCNT2, CCR2, CCSER2, CD200R1, CD2BP2, CDC40, CDCA4, CDH12, CDHR2, CDK5R2, CDK7, CDKN1C, CDV3, CELA3B, CELSR3, CEP250, CFLAR, CHID1, CINP, CLDN23, CLEC3A, CLVS1, CNR2, CNRIP1, COMMD7, CORT, COX8A, CPAMD8, CPD, CPEB1, CR1, CREG1, CREM, CROT, CRYAA, CSGALNACT2, CSN3, CXCR5, CYP1A2, CYP1B1, CYP2D6, CYP8B1, DBNDD2, DCAF6, DCAKD, DCTN6, DDAH1, DDX23, DDX5, DDX52, DDX60, DEF6, DEFA6, DEGS1, DEPDC1B, DGCR6, DGLUCY, DHH, DHODH, DHX57, DHX8, DIAPH1, DIRAS2, DNAH9, DNAJC22, DNAJC6, DPPA2, DRAXIN, DUOXA2, DUSP11, DUSP2, EBF3, EDN1, EFTUD2, EID2, EIF3H, EIF4B, ELF2, ELOVL3, EMB, EMILIN3, EN1, EREG, ESF1, ETF1, EXOC3, EXOC5, EXOSC8, EZH2, FABP4, FAM162A, FAR2, FEM1B, FEZ2, FGF9, FGR, FILIP1L, FN1, FOXG1, FRMD3, FURIN, FZD9, GABPA, GFI1, GFPT2, GH1, GHR, GIP, GIPC1, GLMN, GMPPA, GMPS, GNPDA2, GNPNAT1, GOLGA6B, GOLGA8O, GOLGB1, GPN3, GPR139, GPR141, GPR150, GPR158, GPR15LG, GRB10, GRB2, GRK7, GRPEL2, GYS2, H2AC25, H3C6, HADHA, HAL, HAND1, HLA-DQB1, HLA-DRB5, HORMAD1, HOXA4, HOXD1, HSD17B4, HSF2, HSF2BP, HSP90B1, IAPP, ICA1L, ID1, IDH3A, IFT54, IFT56, IGFL2, IGSF10, IKZF3, IL11RA, IL36RN, IMPACT, INHBB, INPP5F, INS, IPO8, IQSEC3, IRAG1, ISL2, ITGAM, ITGB4, ITGBL1, ITPR2, IYD, JAM3, KAT6A, KAT8, KBTBD12, KBTBD3, KCNAB3, KCTD1, KERA, KIF17, KIF3B, KLB, KRT28, KRTAP4-2, LAMB1, LARP1B, LBH, LENG8, LEO1, LEPROT, LGALS2, LIG4, LMO4, LRP10, LRRN1, LSM1, LTA4H, LTF, LYZ, LZTFL1, MAFG, MAGOHB, MAP2K1, MAP2K2, MAP3K2, MARCHF5, MARVELD3, MCL1, MEOX2, MGAT2, MIX23, MLYCD, MMAA, MMAB, MOK, MPC2, MRGPRX4, MRPL45, MS4A1, MTF2, MTFR2, MUC17, MYH6, NAAA, NACA2, NACC1, NAGK, NAGPA, NANOG, NARS1, NAT16, NCALD, NCOA6, NCR2, NDRG4, NDUFAF5, NEK2, NFKBIB, NKD2, NKTR, NKX2-5, NLGN1, NOG, NOS1AP, NOSTRIN, NPTXR, NR1H2, NR1H3, NUDT4, NUDT5, OBSCN, OCEL1, ODF2L, OGFR, OLA1, OLFM4, OR1A1, OR2D3, OR2L13, OR2T5, OR3A3, OR52E8, OR5C1, OR5T2, OR7D2, OSTC, OTOR, OTUD4, OTULINL, P2RY12, PANK3, PAPOLG, PARP8, PAX1, PBXIP1, PCARE, PCDH18, PCDH9, PCDHA6, PCYOX1, PDZD8, PDZRN3, PEAK1, PELI2, PER1, PFDN6, PFKFB2, PGAP4, PGBD1, PHC2, PIEZO1, PIGR, PKIG, PLCG2, PLXNB2, POFUT1, POGK, POLR1D, POLR1E, POLR3F, POP1, PPID, PPP3CA, PPTC7, PRDM11, PRDM9, PREX1, PRH2, PRMT8, PRPF38A, PRR23E, PRSS16, PRTN3, PSMB10, PTGIR, PTGIS, PTH, PTMS, PTP4A2, PTPN1, PTPN5, PXDNL, RAB3IL1, RABEP1, RABL2A, RAD18, RAF1, RAP1B, RAPGEF3, RASSF8, RBCK1, RBP1, RCBTB2, RCN2, RDM1, RERGL, REV3L, RFWD3, RFX4, RGMA, RIN2, RNF103, RNMT, ROBO3, RP1, RP1L1, RPAP1, RPE, RPL13A, RPSA, RTCA, RTN4RL1, RTN4RL2, RXFP3, S100A7A, SAR1B, SARNP, SCLY, SCN10A, SCN5A, SCRG1, SCUBE2, SDHC, SDHD, SEMA5B, SENP8, SERPINH1, SH3BP5L, SIAE, SIAH2, SLC10A5, SLC12A6, SLC16A12, SLC1A2, SLC1A3, SLC22A8, SLC24A2, SLC26A9, SLC27A3, SLC28A1, SLC2A13, SLC30A10, SLC35B4, SLC35D3, SLC35G3, SLC39A4, SLC39A9, SLC5A8, SLC61A1, SLC6A12, SLC6A4, SLC6A6, SLC7A6, SLC9B1, SLCO4C1, SMOX, SNRPF, SNRPG, SOHLH2, SOS2, SPACA7, SPATA13, SPATA31H1, SPEN, SPG21, SPINT1, SPSB4, SRMS, ST3GAL6, ST8SIA4, STARD6, STAT5A, SYNJ1, SZRD1, TAF13, TAF6, TARBP1, TAS2R19, TAS2R9, TATDN1, TCF12, TCF3, TCF7L2, TESK1, TEX29, TGM3, TGOLN2, TIPARP, TLE4, TLN2, TMEM65, TMOD3, TNFSF18, TNFSF9, TP53I3, TRIM24, TRIM37, TRIM49C, TRPV1, TSC22D4, TSPAN31, TSPAN8, TSPO, TTBK1, TUT7, TWIST1, U2SURP, UBALD2, UBN1, UBTD2, UGT2B4, UPK1A, UROC1, USF2, VAC14, VAPA, VDAC1, VGLL2, VPS26A, WASF3, WDR46, WDR93, WFDC12, WFDC9, WRAP53, XCL2, XKR4, XRCC2, XYLT1, YIPF5, YWHAQ, YWHAZ, ZBBX, ZBTB2, ZBTB3, ZBTB4, ZFP3, ZIC1, ZMYND15, ZNF133, ZNF141, ZNF195, ZNF266, ZNF322, ZNF408, ZNF705A, ZNF730, ZNF775, ZNF799, ZNG1A
Column: 41467_2021_26788_MOESM11_ESM.xlsx-A_CRISPR-KO-Unnamed_12
Caption: targeting top KRAS CDE+ and CDE− genes (details in Supplementary Note 10, Supplementary Data **7**)  Supplementary Data 7

Genes (555): AARD, ABCD4, ABCF3, ACOX3, ACRBP, ACTL7A, ACTRT3, ADPRS, ADRB1, ADSL, AFP, AGFG1, AHCY, AKAP13, ALDH1L2, ALDH8A1, ALOX15B, ALOX5AP, ALOXE3, ALPP, AMFR, ANKRD45, ANP32A, AP4E1, APEH, ARGFX, ARHGEF1, ARHGEF11, ARID3B, ARID3C, ASB18, ASB4, ASPSCR1, ATAD3A, ATF6, ATP5MGL, ATP6V1C1, ATXN7L2, AXIN2, B3GAT1, BASP1, BCAP29, BCAR1, BICD1, BLK, BMAL2, BMPR1A, BORA, BTNL9, BZW1, C10orf53, C14orf93, C1orf87, C3orf38, C5orf46, C5orf52, CA8, CABLES2, CABP1, CACNB3, CAPN2, CASP6, CCDC3, CCDC7, CCNG2, CCNT2, CCR2, CCSER2, CD200R1, CD2BP2, CDC40, CDCA4, CDH12, CDHR2, CDK5R2, CDK7, CDKN1C, CDV3, CELA3B, CELSR3, CEP250, CFLAR, CHID1, CINP, CLDN23, CLEC3A, CLVS1, CNR2, CNRIP1, COMMD7, CORT, COX8A, CPAMD8, CPD, CPEB1, CR1, CREG1, CREM, CROT, CRYAA, CSGALNACT2, CSN3, CXCR5, CYP1A2, CYP1B1, CYP2D6, CYP8B1, DBNDD2, DCAF6, DCAKD, DCTN6, DDAH1, DDX23, DDX5, DDX52, DDX60, DEF6, DEFA6, DEGS1, DEPDC1B, DGCR6, DGLUCY, DHH, DHODH, DHX57, DHX8, DIAPH1, DIRAS2, DNAH9, DNAJC22, DNAJC6, DPPA2, DRAXIN, DUOXA2, DUSP11, DUSP2, EBF3, EDN1, EFTUD2, EID2, EIF3H, EIF4B, ELF2, ELOVL3, EMB, EMILIN3, EN1, EREG, ESF1, ETF1, EXOC3, EXOC5, EXOSC8, EZH2, FABP4, FAM162A, FAR2, FCAR, FEM1B, FEZ2, FGF9, FGR, FILIP1L, FN1, FOXG1, FRMD3, FURIN, FZD9, GABPA, GFI1, GFPT2, GH1, GHR, GIP, GIPC1, GLMN, GMPPA, GMPS, GNPDA2, GNPNAT1, GOLGA6B, GOLGA8O, GOLGB1, GPN3, GPR139, GPR141, GPR150, GPR158, GPR15LG, GRB10, GRB2, GRK7, GRPEL2, GYS2, H2AC25, H3C6, HADHA, HAL, HAND1, HLA-DQA1, HLA-DQB1, HLA-DRB5, HORMAD1, HOXA4, HOXD1, HSD17B4, HSF2, HSF2BP, HSP90B1, IAPP, ICA1L, ID1, IDH3A, IFT54, IFT56, IGFL2, IGSF10, IKZF3, IL11RA, IL36RN, IMPACT, INHBB, INPP5F, INS, IPO8, IQSEC3, IRAG1, ISL2, ITGAM, ITGB4, ITGBL1, ITPR2, IYD, JAM3, KAT6A, KAT8, KBTBD12, KBTBD3, KCNAB3, KCTD1, KERA, KIF17, KIF3B, KLB, KRT28, KRTAP4-2, LAMB1, LARP1B, LBH, LENG8, LEO1, LEPROT, LGALS2, LIG4, LMO4, LRP10, LRRN1, LSM1, LTA4H, LTF, LYZ, LZTFL1, MAFG, MAGOHB, MAP2K1, MAP2K2, MAP3K2, MARCHF5, MARVELD3, MCL1, MEOX2, MGAT2, MIX23, MLYCD, MMAA, MMAB, MOK, MPC2, MRGPRX4, MRPL45, MS4A1, MTF2, MTFR2, MUC17, MXRA8, MYH6, NAAA, NACA2, NACC1, NAGK, NAGPA, NANOG, NARS1, NAT16, NCALD, NCOA6, NCR2, NDRG4, NDUFAF5, NEK2, NFKBIB, NKD2, NKTR, NKX2-5, NLGN1, NOG, NOS1AP, NOSTRIN, NPTXR, NR1H2, NR1H3, NUDT4, NUDT5, OBSCN, OCEL1, ODF2L, OGFR, OLA1, OLFM4, OR1A1, OR2D3, OR2L13, OR2T5, OR3A3, OR52E8, OR5C1, OR5T2, OR7D2, OSTC, OTOR, OTUD4, OTULINL, P2RY12, PANK3, PAPOLG, PARP8, PAX1, PBXIP1, PCARE, PCDH18, PCDH9, PCDHA6, PCYOX1, PDZD8, PDZRN3, PEAK1, PELI2, PER1, PFDN6, PFKFB2, PGAP4, PGBD1, PHC2, PIEZO1, PIGR, PKIG, PLCG2, PLXNB2, POFUT1, POGK, POLR1D, POLR1E, POLR3F, POP1, PPID, PPP3CA, PPTC7, PRAMEF4, PRDM11, PRDM9, PREX1, PRH2, PRKCG, PRMT8, PRPF38A, PRR23E, PRSS16, PRTN3, PSMB10, PTGIR, PTGIS, PTH, PTMS, PTP4A2, PTPN1, PTPN5, PXDNL, RAB3IL1, RABEP1, RABL2A, RAD18, RAF1, RAP1B, RAPGEF3, RASSF8, RBCK1, RBP1, RCBTB2, RCN2, RDM1, RERGL, REV3L, RFWD3, RFX4, RGMA, RIN2, RNF103, RNMT, ROBO3, RP1, RP1L1, RPAP1, RPE, RPL13A, RPSA, RTCA, RTN4RL1, RTN4RL2, RXFP3, S100A7A, SAR1B, SARNP, SCLY, SCN10A, SCN5A, SCRG1, SCUBE2, SDHC, SDHD, SEMA5B, SENP8, SERPINH1, SH3BP5L, SIAE, SIAH2, SLC10A5, SLC12A6, SLC16A12, SLC1A2, SLC1A3, SLC22A8, SLC24A2, SLC26A9, SLC27A3, SLC28A1, SLC2A13, SLC30A10, SLC35B4, SLC35D3, SLC35G3, SLC39A4, SLC39A9, SLC5A8, SLC61A1, SLC6A12, SLC6A4, SLC6A6, SLC7A6, SLC9B1, SLCO4C1, SMOX, SNRPF, SNRPG, SOHLH2, SOS2, SPACA7, SPATA13, SPATA31H1, SPEN, SPG21, SPINT1, SPSB4, SRMS, ST3GAL6, ST8SIA4, STARD6, STAT5A, SYNJ1, SZRD1, TAF13, TAF6, TARBP1, TAS2R19, TAS2R9, TATDN1, TCF12, TCF3, TCF7L2, TESK1, TEX29, TGM3, TGOLN2, TIPARP, TLE4, TLN2, TMEM65, TMOD3, TNFSF18, TNFSF9, TP53I3, TRIM24, TRIM37, TRIM49C, TRPV1, TSC22D4, TSPAN31, TSPAN8, TSPO, TTBK1, TUT7, TWIST1, U2SURP, UBALD2, UBN1, UBTD2, UGT2B4, UPK1A, UROC1, USF2, VAC14, VAPA, VDAC1, VGLL2, VPS26A, WASF3, WDR46, WDR93, WFDC12, WFDC9, WRAP53, XCL2, XKR4, XRCC2, XYLT1, YIPF5, YWHAQ, YWHAZ, ZBBX, ZBTB2, ZBTB3, ZBTB4, ZFP3, ZIC1, ZMYND15, ZNF133, ZNF141, ZNF195, ZNF266, ZNF322, ZNF408, ZNF705A, ZNF730, ZNF775, ZNF799, ZNG1A
Column: 41467_2021_26788_MOESM11_ESM.xlsx-B_CRISPRi-Unnamed_1; 41467_2021_26788_MOESM11_ESM.xlsx-B_CRISPRi-Unnamed_13
Caption: targeting top KRAS CDE+ and CDE− genes (details in Supplementary Note 10, Supplementary Data **7**)  Supplementary Data 7

Genes (856): AAMP, ABCC6, ABCF1, ABCF2, ABHD11, ABT1, ACBD3, ACCSL, ACP6, ACTA1, ACTR5, ADAP1, ADNP, AFG2B, AGBL3, AGBL5, AGO2, AGXT, AIRIM, AKIRIN1, AKR1C1, ALCAM, ALG2, ALKBH4, ANKRD17, ANKRD30A, ANKRD49, APOC1, APRT, APTX, AQP12B, ARHGAP39, ARHGEF5, ARK2N, ARL13B, ARMC10, ARPP19, ASPHD1, ATP5F1C, ATP5F1D, ATP5F1E, ATP5ME, ATP5MG, ATP6V0A4, AZIN1, B4GALT6, BACE1, BAIAP3, BAP1, BAX, BAZ1B, BCCIP, BCL2L12, BHLHE40, BLK, BMS1, BRAP, BRCA1, BRCA2, BRIP1, BUD13, C11orf58, C17orf58, C1QTNF9B, C20orf202, C22orf23, C2orf69, C6orf118, C8orf33, CA3, CA5A, CACYBP, CADM4, CAPN9, CASKIN1, CCDC74B, CCDC78, CCNG1, CCNL1, CCNL2, CCNT1, CCP110, CD1D, CD37, CD83, CDAN1, CDH15, CDK4, CDK5, CDYL, CELF2, CELF5, CENPO, CEP152, CEP192, CEP295, CEP41, CEP43, CERS2, CFDP1, CGB2, CGB5, CHCHD3, CHD1, CHD7, CHMP4C, CHMP5, CHODL, CHRAC1, CHTF18, CIDEA, CIP2A, CLCN7, CLDN9, CLPP, CLSPN, CMC2, CNBP, CNGA1, COA1, COASY, COG3, COG7, COIL, COL18A1, COL9A3, COMMD3, COMMD6, COMMD8, COP1, COQ2, COQ4, COX11, COX17, COX4I1, COX5A, COX6B2, COXFA4, CPA1, CPED1, CPNE7, CPOX, CPSF4, CR1, CRX, CRYGN, CS, CSH2, CSPG4, CSPP1, CTAGE4, CTDSP2, CTNNB1, CTRB2, CTSO, CUBN, CUL2, CWF19L2, CXCL2, CYC1, CYCS, CYP2A13, CYP2U1, CYP4F11, DARS2, DAXX, DAZAP1, DBNDD1, DCBLD2, DCTPP1, DDX21, DDX31, DDX56, DECR2, DEFB4A, DEXI, DFFB, DLAT, DLD, DMBT1, DNAAF5, DNAJA1, DNAJB6, DNAJC19, DPY19L2, DRAP1, DRC8, DSCAML1, DSCC1, DUOX1, DUSP12, DUSP22, DYRK1A, E2F4, EBNA1BP2, EED, EEF1D, EHMT1, EIF1, EIF3J, EIF4EBP1, EIF4H, EIF6, ELF2, ELP5, EMC4, ENO3, ENTPD8, ENTREP3, EPHB6, ERCC6L2, EWSR1, EXO1, EXOSC1, EXOSC10, EXOSC4, FAF1, FAM135B, FAM153A, FAM193B, FANCA, FANCC, FANCG, FANCL, FBXL16, FBXL6, FBXO3, FDX1, FETUB, FH, FKBP6, FKBPL, FLT3LG, FN1, FNTA, FNTB, FOSL2, FOXH1, FRG1, FRG2, FSCN1, FTCD, FUS, FUT1, FUT2, FUT3, FXR1, GADD45B, GALNTL5, GAR1, GATAD1, GATAD2A, GBA2, GBE1, GCSH, GDE1, GDF3, GGA1, GJD4, GLIS3, GNL1, GNPNAT1, GOLGA6B, GOLGA6L1, GOLGA8K, GON4L, GOT2, GPATCH2, GPC6, GRIN2A, GRINA, GRSF1, GTF2IRD2, GZMM, H1-2, H1-3, H1-4, H2AC15, H2AC16, H2AC20, H2AC4, H2AC8, H2AX, H2AZ1, H2BC11, H2BC12, H2BC13, H2BC15, H2BC21, H2BC5, H2BC9, H3-3A, H3-3B, H3C1, H3C2, H4C12, H4C4, H4C5, HBQ1, HCN2, HEATR1, HEATR3, HEMK2, HERC6, HMCES, HMGN1, HNRNPU, HOXA9, HSD17B12, HSD3B7, HSF1, HSPA14, HTR3D, HUS1, HYDIN, IFNA1, IFNA13, IFNA17, IFNA4, IL12A, IL17D, IL31RA, IMMP2L, INO80B, INPP4B, INPP5E, INTS12, IPO5, IPPK, IQCH, IRF4, IRF5, IRF7, ISCA2, ISG20, ISOC2, ITGA8, ITPK1, ITSN2, JMJD4, JUND, KAT7, KHDRBS3, KIAA0513, KIAA2013, KIF15, KISS1R, KLF6, KLF7, KLHDC3, KLHDC8A, KLK4, KLK5, KNTC1, KRTAP10-1, KRTAP10-12, KRTAP10-3, KRTAP10-9, KRTAP13-1, KRTAP13-2, KRTAP19-3, KRTAP4-2, KRTAP4-4, KTI12, LACTB, LAIR2, LANCL1, LCN1, LETM2, LGR5, LIAS, LIG1, LIG4, LIMD2, LIN7B, LIPT1, LPA, LRRN2, LYPLA1, MAD2L1BP, MADCAM1, MAML1, MANBA, MAP2K2, MAPK8IP3, MAPRE1, MAX, MAZ, MBTD1, MDC1, MDK, ME2, MECR, MED19, MED23, MEF2A, MFSD1, MGAT2, MGAT5, MGRN1, MGST2, MICOS10, MIMS1, MIS18BP1, MISP, MKI67, MKRN1, MMP17, MMP25, MOGAT3, MORF4L1, MPG, MPHOSPH10, MPLKIP, MRGPRX1, MRPL19, MRPL3, MRPL32, MRPL9, MRPS18B, MRPS22, MRPS26, MRTFB, MRTO4, MSRB1, MSRB2, MT1X, MT2A, MTA1, MTCH1, MTCH2, MTMR9, MTX1, MUC20, MUS81, MXRA7, MYO1C, MZF1, NAA30, NAF1, NASP, NBEA, NBPF15, NCAPG2, NDUFA10, NDUFA11, NDUFA2, NDUFA3, NDUFA5, NDUFA6, NDUFA8, NDUFAF1, NDUFAF3, NDUFAF4, NDUFB10, NDUFB2, NDUFB4, NDUFB5, NDUFB6, NDUFB7, NDUFB8, NDUFB9, NDUFC1, NDUFS1, NDUFS2, NDUFS3, NDUFS5, NDUFS8, NECAP1, NEDD4L, NELFA, NFIA, NIPA2, NIT1, NKAIN3, NLRP13, NME3, NMRAL1, NMRK2, NOA1, NOB1, NOC4L, NOL6, NOM1, NOP9, NPAS1, NPIPA1, NPIPB6, NPL, NRARP, NRBP2, NSUN3, NSUN5, NTAN1, NTHL1, NUCLEOLIN, NUDT15, NUDT4, NXN, OGA, OR2C3, OR2L3, OR2L5, OR2T12, OR2T2, OR2T27, OR2T33, OR2T35, OR3A3, ORAI3, OVOL2, PAGR1, PALB2, PANK3, PAPOLA, PAQR4, PARP1, PARP10, PBK, PCF11, PCMTD2, PDCD5, PDGFRL, PDSS1, PDSS2, PDXK, PGAP1, PGAP6, PHKG1, PHLDA2, PIAS4, PIGX, PILRA, PIM3, PKD1, PLIN3, PLXNA2, PMM2, PNO1, PNOC, POLE2, POLE3, POLE4, POLR1E, POLR1F, PON1, PON2, POP5, POP7, POU2F1, PPP2R3C, PPP4R2, PRAM1, PRAMEF6, PRCC, PRDM10, PRKAR2B, PRODH2, PRRC2C, PRSS1, PRSS21, PRSS27, PRSS3, PSME3, PSMF1, PSMG1, PSPC1, PTAR1, PTBP1, PTMA, PUM2, PWP1, QRICH1, R3HDM1, RAB11FIP3, RAB22A, RAB24, RAB26, RAB40B, RAB40C, RAB5IF, RAD51D, RADIL, RAP2A, RBM17, RBM34, RDH10, RDX, RFFL, RGS2, RHBDF1, RIGI, RIOK1, RIOK2, RMDN1, RMND5B, RNASEH1, RNF39, RNF40, RNF6, RNF7, RNPS1, RP1L1, RPF1, RPIA, RPL10A, RPL19, RPL23, RPL27, RPL27A, RPL31, RPL32, RPL34, RPL36, RPL36AL, RPL6, RPL9, RPP40, RPS11, RPS27A, RPS27L, RPS3, RPS3A, RPS7, RPS8, RRAGA, RRP36, RTN4RL2, RUMY2, SAA1, SAA2, SART1, SASS6, SCAND1, SDCBP, SDF2, SDHA, SDHD, SEC61B, SERF2, SERPINF1, SERTAD3, SET, SETD1A, SFMBT2, SGPL1, SH3GL1, SHARPIN, SIGLEC14, SKIC3, SLC12A9, SLC20A1, SLC25A22, SLC25A3, SLC27A5, SLC30A9, SLC31A1, SLC35F3, SLC35G1, SLC38A2, SLC41A3, SLC4A1AP, SLC5A2, SLPI, SLX4, SLX9, SMAD1, SMARCAL1, SMARCE1, SMG5, SNAP29, SOCS1, SOD2, SOX6, SPATA31G1, SPATA33, SPG21, SPHK2, SPRR2F, SPTLC1, SPTSSA, SPTY2D1, SRCAP, SREK1, SRFBP1, SRI, SRRD, SRRM2, STAT5A, STIL, STK11, STRA8, STRC, SUCLG1, SULT2B1, SURF2, SURF6, SYF2, TACC1, TAF1D, TAF3, TAF4, TAF8, TAS2R38, TAX1BP1, TBC1D10B, TBC1D5, TCERG1, TCOF1, TERF1, TERF2IP, TESK1, TEX10, TFAP4, THUMPD1, TIMCC, TIMMDC1, TINF2, TLCD3B, TM9SF4, TMED7, TMEM140, TMEM204, TMEM259, TMEM87A, TMEM97, TMEM9B, TMX1, TNFRSF12A, TNFSF4, TNNI3, TNNT2, TOMM7, TOX4, TPD52L1, TPM1, TPSAB1, TRAF7, TRAPPC6B, TRDMT1, TRIM28, TRIM38, TRIM49C, TRMT1, TRMT1L, TRPA1, TRPM5, TSC2, TSLIG2, TSPAN18, TTC14, TTC39C, TTF2, TTI2, TUB, TUBD1, TUBE1, TUSC2, TVP23A, UBE2M, UBE2Q1, UBE2V2, UBFD1, UBR5, UBXN2B, UCHL3, UIMC1, ULBP2, ULK3, UMOD, UNC119, UQCR10, UQCR11, UQCRB, URGCP, USP17L2, USP21, USP31, USP38, USP53, VAPB, VCPKMT, VENTX, VKORC1L1, VPS9D1, VSIG10L, VWA8, WDR46, WDR48, WDR74, WDR75, WFDC10A, WRN, XCL1, XPA, XRCC1, XRCC3, YAF2, YRDC, YWHAE, YWHAG, YWHAZ, YY1, ZBTB11, ZBTB45, ZC3H11A, ZC3H3, ZDHHC2, ZDHHC7, ZEB2, ZFAND5, ZG16, ZG16B, ZKSCAN5, ZMYND8, ZNF124, ZNF133, ZNF174, ZNF213, ZNF24, ZNF253, ZNF276, ZNF277, ZNF311, ZNF324, ZNF324B, ZNF343, ZNF417, ZNF425, ZNF460, ZNF511, ZNF524, ZNF526, ZNF574, ZNF579, ZNF587, ZNF592, ZNF597, ZNF600, ZNF655, ZNF668, ZNF672, ZNF676, ZNF688, ZNF695, ZNF705A, ZNF768, ZNF771, ZNF785, ZNF85, ZNG1B, ZNHIT3, ZNHIT6, ZW10, ZWILCH, ZZEF1
Column: 41467_2021_26788_MOESM6_ESM.xlsx-S2A_CDE_genes-S2A_CDE_-_genes_of_the_two_CCD_genes
Caption: differentially essential positive (CDE+) genes (Fig. 1a right panel; genes listed in Supplementary Data **2A**)  Supplementary Data 2

Genes (185): ACVR1B, AFM, AGTPBP1, ALDH4A1, AMPD2, ANAPC10, ANAPC11, ANKRD28, AOPEP, AREG, ASCC2, ATE1, ATP8B4, C10orf120, C1QL2, CARS1, CCDC122, CCDC167, CCDC51, CCDC6, CCNB1, CCSER2, CCT3, CDKN1A, CHRM1, COLEC10, CRISPLD1, CSH1, CSNK2A2, CX3CR1, CYP27C1, CYRIA, CYSTM1, DAPK1, DBNDD2, DDAH2, DEPDC1B, DHX15, DMGDH, DNAJC18, DYNC1I2, DYSF, E2F7, EHBP1, EIF3C, EIF4A3, ELOVL7, ESCO1, FAABTP, FADS1, FAM181B, FBXO38, FBXO42, FOSL1, FRMD3, FRS2, FUBP3, GAL3ST3, GINS1, GINS4, GKN2, GOLGA8O, GOLT1A, GPD1, GPX3, GREB1L, GRIA2, GTF2H2, GTF2H2C, GUK1, HAL, HIF1A, HIGD1B, HRH2, HSPA2, IL18RAP, IL23R, IL37, ISCU, ITGB7, KCNAB2, KCNJ16, KERA, KLHDC7A, KRT20, KRT34, KRT39, KRT40, LILRB3, LLGL1, LMAN1, LPXN, LRRC7, LSM7, LUM, LZTS2, MAPK9, MBD3L1, MCHR2, MCM6, MDGA2, MMUT, MS4A1, MTBP, NAPA, NARS1, NCOA7, NEUROD4, NFIX, NKD1, NOD2, NSF, NT5DC3, ODAM, OMD, OMP, OR10Z1, OR2T4, PAH, PAM, PCDHB1, PCDHGB7, PELI1, PHF5A, POLR2G, POLR3B, POLR3F, POLR3G, POTEE, PPP1R3C, PPP2R5A, PSMB2, PTPRC, PTPRK, RAD52, RAP1GAP2, RAPGEF3, RBM33, REG4, RFESD, RGPD4, RSF1, SACM1L, SEC13, SH2B3, SLC10A2, SLC16A10, SLC22A11, SLC2A4, SLC4A8, SLC61A1, SLC7A4, SMCO3, SNAPC4, SORBS1, SPTB, ST3GAL5, STXBP3, SULT1C4, TAP2, TAS2R42, TBCD, TMEM117, TNFRSF11B, TOM1L2, TRPS1, TUBAL3, UBA6, UBE2E2, UBE2K, UBL5, ULK4, USP44, USP49, VPS4A, VPS4B, XAB2, YIPF1, ZBTB26, ZC3H6, ZFP2, ZNF2, ZNF331, ZNF44, ZNF664
Column: 41467_2021_26788_MOESM6_ESM.xlsx-S2A_CDE_genes-Unnamed_1
Caption: differentially essential positive (CDE+) genes (Fig. 1a right panel; genes listed in Supplementary Data **2A**)  Supplementary Data 2

Genes (661): A1CF, ABCG1, ABL2, ABTB2, ACBD6, ACP1, ACP5, ACSBG1, ACSM2B, ACSS2, ACVR2B, ACYP2, ADAMTS20, ADAMTS6, ADM, ADPRS, ADRB2, AGAP3, AGFG1, AGXT, AK3, AKR1B1, AKR1C2, AKT1, ALDH1L2, ALDH8A1, ALOX5AP, ALPG, ALPP, AMDHD1, AMPD2, AMPD3, ANGEL2, ANKRD37, ANKRD45, ANKRD53, ANXA4, AP2A1, AP2A2, APBA3, APOBEC3H, AQP11, ARFGAP1, ARFGAP3, ARHGAP10, ARHGAP44, ARHGEF1, ASAP2, ASB1, ASB18, ASB4, ATAD3A, ATF6, ATG4D, ATOH8, ATP6V1C2, ATXN7L2, B3GALNT1, B3GALT4, B3GALT6, B3GAT1, BAIAP2L2, BARX1, BARX2, BATF3, BCL11B, BMP3, BOK, BRD3, BST1, BTNL9, C10orf53, C11orf42, C1QTNF2, C1orf115, C5orf46, C5orf52, CADPS2, CALCA, CALHM1, CALU, CAPN2, CASP3, CASQ1, CBLN2, CBX6, CCDC170, CCDC3, CCDC42, CCDC7, CCN1, CCNG2, CCSER2, CCT4, CD58, CD69, CD83, CDCA4, CDHR2, CDK20, CDK5R2, CDK7, CDKN1C, CDKN2D, CDR2L, CDX1, CEL, CELA3B, CFAP20DC, CGREF1, CHEK1, CHIC2, CHST12, CLCA1, CLDN23, CLDN3, CLEC3B, CLPP, CNPY1, CNR2, CNRIP1, CNTNAP5, COA8, COL16A1, COL6A1, COX8A, CR1, CREB5, CREG1, CREM, CRP, CRYAA, CRYGN, CSMD2, CTBS, CTNNA1, CYB5R1, CYP1B1, CYP27C1, CYP2D6, CYP2J2, CYSTM1, DAG1, DBNDD2, DBX2, DDAH1, DDX60, DEDD2, DEF6, DEGS1, DEPDC1B, DGAT2, DGKQ, DGUOK, DIPK2A, DKK3, DLG2, DMRT2, DMRTB1, DRAXIN, DUOX1, DUSP2, DYNC2H1, EBF3, EFNA3, EGFL7, EID2, EIF2B2, EIF4A3, ELAVL4, ELF5, EMB, EMX2, EN1, ENDOG, EOGT, EPGN, EPHB4, EREG, ETF1, EVPL, EZH2, F2RL3, FABP2, FAM181B, FAM184B, FAM216A, FAM3C, FAM43A, FAM50B, FAM89A, FBRSL1, FBXO2, FBXO44, FBXO6, FCAR, FEM1B, FEZ1, FEZ2, FGF4, FHIP1B, FHL3, FLNC, FN1, FOXE3, FOXF2, FOXG1, FOXP2, FRMD3, FRS2, FZD4, FZD9, GAD2, GADD45A, GALNT3, GALR2, GARIN1B, GBE1, GBX2, GCDH, GDF7, GFI1, GFOD1, GH1, GHITM, GIPC1, GJA4, GJB3, GLDN, GLIS1, GM2A, GMCL1, GMPPA, GNAI3, GNG7, GOLGA8O, GORAB, GORASP2, GPN3, GPR141, GPR158, GPR37, GPSM1, GRB14, GRB2, GREM2, GRIN1, GRPEL2, GSE1, GSTM1, GSTT2, GTPBP4, GUCA2B, H2AC18, H2AC25, HAND1, HCFC2, HCRT, HDAC1, HEBP2, HECTD2, HIVEP1, HLA-DOA, HLA-DQA1, HLA-DQB1, HLA-DRB5, HMG20B, HMGN4, HNRNPDL, HOXA4, HOXA9, HOXB6, HOXD1, HSBP1L1, HSD17B8, HSPB1, HSPB6, HTR1A, HTR6, ICA1L, IDI1, IDUA, IFI6, IFT54, IGFBP2, IL1B, IL36RN, IMP3, INHBA, INPP5B, INPP5F, INSIG1, IQSEC1, IQUB, IRAG1, IRAK2, IRX1, IRX2, ITGB4, JAM3, KBTBD8, KCNA5, KCNAB1, KCNC3, KCNH2, KCNJ15, KDM2B, KIF17, KISS1, KLF13, KLF2, KLHL21, KLK15, KRT37, KRTAP10-10, KRTAP4-12, KRTCAP3, L3MBTL3, LAMA4, LAMB1, LAMP1, LBH, LCP2, LEPROT, LGALS2, LHCGR, LILRB3, LIMCH1, LIMS3, LLGL1, LMNA, LMNB1, LMO4, LMX1A, LMX1B, LRP10, LRP11, LRRC71, LRRFIP1, LRRN1, LRRTM1, LSM14B, LSS, LXN, LY9, MAB21L2, MAGOHB, MAP2K2, MAP3K6, MAP7D1, MAPK8IP1, MAPK9, MARVELD3, MAST4, MCC, MCL1, MEOX2, MGST2, MIMS2, MIXL1, MLYCD, MMP20, MNDA, MNX1, MPP4, MPV17L2, MR1, MRGPRX4, MS4A7, MSGN1, MSRA, MSX2, MTARC2, MTF2, MTUS2, MUC1, MUC17, MXRA8, MYCL, MYCN, MYL1, MYOD1, MYOG, MYOT, MYOZ3, NADK, NAGK, NANOGNB, NAPA, NAT16, NCS1, NEUROG1, NFE2L1, NKD2, NKTR, NLK, NLRP14, NOG, NPAS2, NPHS2, NPTX2, NPTXR, NR1H3, NR1I2, NRG1, NRG2, NRGN, NUP210, NUTF2, OBSCN, OCEL1, OLIG2, OPRD1, OR2D3, OR4K17, OR51D1, OR52E8, OSR1, OXCT2, OXTR, PAAF1, PACRG, PANX2, PAPOLG, PBXIP1, PCDHA5, PCDHA8, PCDHAC1, PCDHB2, PCDHGA8, PCGF1, PCOLCE2, PCSK7, PCYOX1, PDE4B, PDHX, PDLIM5, PDXP, PDZD8, PDZRN3, PEAK1, PGAP4, PGM1, PHC2, PHOX2B, PIGR, PIK3C2B, PIP5K1B, PLA2R1, PLEKHA4, PLEKHA6, PLXDC2, PLXNB2, PNMA1, PNP, PNPLA3, PNPLA5, POLDIP3, POTEE, POU4F2, PPFIA2, PPID, PPP1R3G, PPTC7, PRAMEF1, PRAMEF4, PRKCG, PRKCH, PRM2, PRMT6, PRMT8, PRPF38A, PRR16, PRSS16, PRSS57, PRTN3, PRXL2C, PSEN2, PTGER1, PTGIR, PTK6, PTPN12, PTPN5, PTPRC, PTPRN2, PURB, RAB11FIP5, RAB38, RAB3B, RAI1, RAPGEF3, RASAL2, RAVER2, RBP1, RCN2, RD3, RDH14, REG3A, RERGL, RFX4, RHOV, RIC8B, RIMKLA, RIMS3, RNF135, RNF144A, ROBO3, RPL13A, RPL15, RPL3L, RPS10, RRAS2, RSBN1, RSF1, RSPO1, RTCA, RUFY2, RWDD3, RXFP3, S1PR3, SCARF1, SCLY, SCN2B, SCRG1, SCUBE2, SERPINB12, SERPINH1, SH2D3A, SIAE, SIAH2, SIGIRR, SIX5, SLC19A2, SLC24A2, SLC26A9, SLC28A1, SLC30A1, SLC30A10, SLC35B4, SLC35D3, SLC39A4, SLC39A8, SLC39A9, SLC43A1, SLC61A1, SLC6A4, SLC6A5, SMCO2, SMCP, SMOC2, SNAP47, SNCAIP, SNPH, SNRPF, SOCS1, SOX1, SOX21, SOX6, SOX8, SPAST, SPATA31D1, SPDEF, SPEN, SPSB2, SPSB4, SSUH2, ST3GAL5, STAP2, STC1, STC2, STING1, STK10, STX1A, SYNJ1, TACSTD2, TAFA3, TARBP1, TAS2R9, TBC1D10B, TBC1D26, TCF12, TCF15, TCF3, TCTA, TEX261, TFAP2E, TFCP2, TFF2, TGOLN2, TIGD2, TINAGL1, TLR5, TMEM14C, TMEM182, TMEM207, TMEM236, TMEM254, TMEM41B, TMEM60, TMEM65, TMPRSS11F, TMPRSS4, TMPRSS9, TNFSF18, TNFSF9, TNK2, TNR, TOM1L2, TP63, TRIM24, TRIM25, TRIM27, TRIM47, TRIM58, TRIML1, TRMT13, TRPC4AP, TSC22D4, TSHR, TSHZ2, TSPAN1, TSPAN32, TSPO, TSPYL6, TTC12, TUSC1, TWIST1, TXNDC5, TYROBP, TYW3, UBALD2, UCN, UGT1A1, ULK4, UNG, UTF1, VAX2, VCF1, VIM, VWA1, WDR45B, YIPF5, YTHDC2, YWHAQ, ZBTB4, ZIC1, ZIC4, ZNF219, ZNF254, ZNF286A, ZNF35, ZNF408, ZNF474, ZNF530, ZNF534, ZNF57, ZNF575, ZNF799, ZNF814, ZNG1A, ZXDC
Column: 41467_2021_26788_MOESM6_ESM.xlsx-S2A_CDE_genes-Unnamed_2
Caption: differentially essential positive (CDE+) genes (Fig. 1a right panel; genes listed in Supplementary Data **2A**)  Supplementary Data 2

Paper: PMC8586238 (part 1 of 2)
